Source: Rummagene, which extracts columns of genes from supplementary tables. Genes are given as human symbols even where the study used another organism, and not in the table's order.

Genes (7): RET, ROS1, MET, EGFR, ALK, PIK3CA, ERBB2
Column: fonc-15-1727899.nxml-Table_1-Gene_name

Paper: PMC12885994
